Source: Rummagene, which extracts columns of genes from supplementary tables. Genes are given as human symbols even where the study used another organism, and not in the table's order.

Genes (6): IL4, IL10, CXCL1, IL5, IL2, IL6
Column: main.nxml--Unnamed_0
Caption: after correcting for multiple comparisons. Pearson’s correlation coefficients and p values are provided in **Table 6**  Correlations between cell signaling phosphoproteins and cytokine concentrations in the frontal cortex. Pearson's correlation coefficients (r) and p values. * indicate significant correlations after correcting for multiple comparisons. IL, interleukin; CXCL1, chemokine (C-X-C motif) ligand 1; TNF-α, tumor necrosis factor-α; IFN-γ, Interferon- γFrontal cortexIL-1βIL-2IL-4IL-5IL-6IL-10IL-12p70TNF-αIFN-γCXCL1

Paper: PMC6909340
